Paper: PMC13581822
Gene lists read by software from the paper's tables and supplementary files (Rummagene). Names were converted to human gene symbols, whatever the organism studied; row order is not kept.

Column: Table4.xlsx-Hoja1-Gene_Symbol
Genes (90): ABAT, ADARB1, ADM, ALDH5A1, ARX, ASCL1, BCL11B, CALB1, CALB2, CARTPT, CCK, CCKBR, CHRM1, CHRM3, CNR1, CORT, CRH, CXCL12, CXCL14, DLX1, DLX2, DLX5, DLX6, ERBB4, FEZF2, GABBR1, GABBR2, GABRD, GABRE, GABRP, GABRQ, GAD1, GAD2, GAL, GPHN, GRM2, GSX2, HCN1, HTR2C, HTR3A, IGFBP4, IGFBP6, KCNAB1, KCNJ3, KCNQ3, KCNS3, KIT, LHX6, MAF, MAFB, MEF2C, NECAB1, NECAB2, NKX2-1, NLGN2, NOS1, NPY, NPY1R, NPY2R, NR2F1, NR2F2, NXPH1, PDYN, PENK, PNOC, PROX1, PTHLH, PVALB, RELN, SATB1, SCN1A, SCN1B, SLC32A1, SLC6A1, SLC6A11, SLC6A12, SP8, SP9, SST, SSTR1, SSTR2, SSTR4, SYT2, SYT6, TAC1, TAC3, TSC22D1, VAMP1, VIP, VIPR1

Column: Table7.xls-Supplementary_table_5_2-Gene; Table8.xlsx-GABA_statistics-Gene
Genes (40): ABAT, ADM, ARX, ASCL1, BCL11B, CALB1, CARTPT, CCKBR, CHRM3, CNR1, CRH, CXCL14, ERBB4, GABBR1, GABBR2, GABRA2, GABRB2, GABRB3, GABRG2, GAD1, GAL, GPHN, GRM2, KCNAB1, KCNJ3, KCNQ3, MEF2C, NLGN2, NOS1, NR2F2, PROX1, RELN, SATB1, SCN1A, SCN1B, SLC6A1, SLC6A11, SST, TSC22D1, VAMP1
